Gene lists read by software from the paper's tables and supplementary files (Rummagene). Names were converted to human gene symbols, whatever the organism studied; row order is not kept.

Genes (364): EIF2AK1, DGKQ, PIM1, PANK3, CACNA2D4, PXK, CDK16, MCOLN2, SYK, MAP2K4, RPS6KA5, PANX1, CAMK1D, PIK3CD, PIK3C3, PRKCI, UCKL1, CLK4, CXCR1, STK39, FZD3, CLIC3, TRPM7, CDK8, MAPKAPK2, GPR132, MATK, CSNK2A2, PRKAG1, SCYL1, WNK1, TK2, CERK, CAMK4, PRKACA, GPR107, MAP3K13, PFKFB3, CALHM2, LPAR6, S1PR2, PIK3CB, PRKAA1, P2RX1, UCK1, ULK1, CYBB, PRKDC, TYK2, PIK3C2A, FGFR1, AK9, MLKL, HIPK1, CAMK1, BCKDK, TESK1, IKBKG, PIM2, HCK, MAPK7, SGK1, SRPK2, MAP3K5, CMKLR1, TTBK2, OPN3, ADGRG1, DYRK2, UCK2, MAPK13, PSKH1, AKT2, CLCC1, MTOR, OXSR1, GPHRB, CHRNB1, SBK1, ABL2, FXYD7, PI4K2A, CSNK1D, ADRB2, CX3CR1, TRIB2, MAPK3, CHEK2, PRKCA, MAP2K1, VRK2, P2RY8, JAK2, CSNK1G1, CCR1, LGR6, TIE1, TGFBR1, PAK4, RPS6KC1, DYRK1A, STK11, MAPK8, CDK12, RIPK3, BEST1, CSK, PRKCZ, BMPR2, MAP4K5, MAP3K11, SGK3, KSR1, TP53RK, RAF1, PDK2, GPR34, STK32C, PIP4K2B, CSNK1E, ULK4, RIOK3, PDPK1, TPK1, DCK, GPR18, STK40, PEAK1, NMUR1, CXCR4, CSF1R, CAMK2G, MLC1, CDK10, GALK1, AKT1, HVCN1, BRAF, ADGRE5, PANK4, MAP2K7, PIP4K2C, GPR171, PIP5K1C, MAP4K4, PAN3, ADGRE2, AKT3, GABBR1, RPS6KA1, KCNK12, PTGER4, TAOK1, NADK, MAS1, JAK3, CLCN7, PDK4, DAPK3, DGKA, PHKG2, PDK1, MAP2K6, GPBAR1, FXYD5, ROCK1, PIKFYVE, TBCK, PI4KA, ATR, PAK2, CAMK2D, CCR2, ERBB2, IPMK, KCNE3, NEK7, ULK3, ITPR1, GK, HIPK2, MAP3K12, MAP3K8, CDK11B, KCNAB2, FER, AAK1, TRPV2, P2RY10, CDK11A, MAPK1, CLK2, LTB4R, LYN, TAOK3, CNR2, EIF2AK4, P2RY11, SNRK, F2R, PRPS1, S1PR5, MAP3K14, WEE1, PRKD2, MKNK1, RIOK2, MAST3, TGFBR2, PRKCQ, HK3, DGUOK, CDK5, HIPK3, ADGRG5, P2RX4, GRK4, CMPK1, LIMK2, JAK1, PIK3R4, LRRK2, TMC4, ANO6, ITPK1, C3AR1, NME4, CHKB, LPAR5, TPCN2, ATM, GRK6, MAPK14, NEK6, CDK6, ADGRG3, STK25, RYK, S1PR1, PIK3R1, PFKL, MINK1, TNK2, ADCK2, TXK, PDXK, TMEM63A, CSNK2A1, MAP3K4, VRK1, PRKRA, ACVR2A, MAPK9, P2RY13, PDGFRB, ITPKB, TRPM2, PFKP, GPHRA, CDK2, PIM3, CLK1, SLK, MKNK2, GUK1, DAPK1, PTAFR, PIEZO1, MAP4K2, CYSLTR1, GPR68, ERN1, MARK2, STK17A, CAMKK2, RPS6KB1, MAP2K3, LPAR2, YES1, GRK5, CCR7, SIK3, PIP5K1A, PRKX, MAP3K7, IRAK4, NRBP1, GPR137, PKN2, TAOK2, DYRK4, MAP3K1, CHUK, UHMK1, PRKACB, P2RX7, ITPR2, GSK3A, PTK2B, C5AR1, PTGER2, RNASEL, STK17B, RIPK1, CLK3, GPR183, IRAK1, NEK4, FPR1, CXCR6, CLCN6, IKBKE, CDK7, CSNK1G2, AK3, P2RX5, GLYCTK, CXCR2, CDK4, CHKA, MAP2K2, STRADB, DSTYK, GK5, STK38L, STK3, S1PR4, CXCR3, PRKAB1, MARK3, NEK9, PAK1, MARK4, FXYD1, PANK2, STK10, GPR85, PRP4K, ULK2, PKM, TPRA1, HK1, DYRK1B, IKBKB, BMP2K, ITK, CSNK1G3, TRIB3, TTYH3, PTGDR, CDK9, FPR2, LATS2, PRKCB, BTK, GPR141, IDNK, MAPKAPK3, IRAK3, GPR82, IP6K2, AK1, CDK13, IP6K1
Column: Table1.xlsx-S10_E35-Symbol

Genes (350): IRAK3, PRKCD, STK38, MAP3K11, PRKRA, FFAR2, P2RY1, SIK2, MAPKAPK2, TAOK2, KSR1, PRKACA, MAP3K5, P2RX7, PAK2, IRAK4, GPR82, CDK14, TLK2, GPER1, RPS6KA1, PRKCB, IPMK, LYN, CYSLTR1, GPBAR1, CLIC3, PRKAB1, GPR84, ITPR2, PFKFB3, TK2, PIK3CG, TRIO, MAP4K5, HIPK2, CSNK1E, ULK4, GPR160, CSNK2A1, CLIC1, MATK, INSR, PIP4K2C, ITPK1, NLK, CDK5, ADGRE1, PKM, DYRK1B, GPR183, STK40, OPRL1, TMC8, P2RX4, MAP4K4, GPR137, GPR85, PANK3, NME3, LIMK2, TTYH3, CDK11B, MAP3K3, GPR162, NMRK1, FXYD5, PRKD2, OXSR1, MAP2K6, CSNK1G3, GPR27, MKNK1, CKB, IRAK1, S1PR4, PANX1, GPR65, TAB1, STK11, CYBB, BMP2K, TGFBR1, TMEM38A, MAP2K1, MAP3K14, GPR34, CSNK2B, ARAF, MERTK, BRSK1, AKT2, MAPK1, STK38L, MAP2K4, PI4KB, CDK4, RIOK1, RPS6KA5, CCR1, KCNJ3, CSNK2A2, SRPK1, GPR132, S1PR1, STK17A, HK2, PI4K2A, UHMK1, EIF2AK1, GALK2, GALK1, PRKACB, CATSPER1, PIK3CD, MAPK6, ACVRL1, AKT3, FXYD1, NME2, TRIB1, ITPR1, CDK10, ZAP70, HCK, RPS6KB1, RPS6KA4, ADGRE3, GK5, VIPR1, FPR1, TPCN1, TRPM4, HK1, HK3, KCNJ15, MAP3K12, MAPK9, CSK, CAMK2D, MAST3, LPAR2, KCNJ2, SYK, SRC, DAPK3, JAK3, PKD2, PTGER2, CLIC4, EPHB6, WNK1, ORAI1, CSNK1A1, TRPV2, PXK, PKN1, CERK, CHKA, TYK2, MAPKAPK3, FYN, ACVR1B, PIP4K2B, SRPK2, MAP3K7, PIK3R4, STK39, CALCRL, CSNK1G2, GPR107, CHRNB1, RNASEL, CASK, CX3CR1, PTGER4, ITPKC, CDK16, RIPK1, ADRB2, NEK6, PANK4, PRKCA, MAP3K6, MARK3, TRPM2, JAK2, ACVR1, MAPK3, PFKP, LRRK1, CLK4, MTOR, STK10, P2RY13, JAK1, PRKX, DAPK1, PFKL, RPS6KC1, AK6, PDK2, PDK1, CMKLR1, DCK, DGUOK, PIM3, ADGRE2, TAF1, MAPK13, NEK4, SLK, STK26, CMPK1, MARK4, DGKA, MCOLN1, MAPK8, STK32C, C5AR1, PIK3CA, PRPS2, PIK3CB, NRBP1, PLK3, CDK13, CAMK1D, DGKQ, CDK8, BEST1, NME1, NADK2, FCSK, CACNA2D3, CSNK1G1, DSTYK, CCR5, ACVR2A, CCR2, PTAFR, KCNE1, CHKB, TTYH2, PCK2, IKBKE, NEK1, LTB4R, CLK3, CAMK2G, GK, LIMK1, CCRL2, PRP4K, KCNAB2, TP53RK, BMPR2, KCNMA1, IGF1R, PRKAA1, MAP3K4, CACNA2D4, TMEM63A, DYRK1A, PTK2, GPR35, C3AR1, CXCR4, S1PR5, TBCK, CDK7, PHKG2, PTK2B, STK4, PTGIR, MINK1, PIP5K1C, IDNK, STK3, TGFBR2, CLCN3, CLCN5, RIOK3, FES, KCNK6, ROCK2, ALPK1, CAMK1, FXYD6, PDXK, IKBKG, CLCN7, STK35, ADPGK, VRK1, CHUK, IKBKB, RIOK2, PHKG1, TNIK, KCNN4, P2RY8, ULK3, MAPK14, NADK, GPRC5C, PFKFB2, CDK9, MAP4K1, SGK1, GABBR1, MAP3K8, FZD2, SCYL2, HRH2, LPAR6, FPR2, PIEZO1, VRK3, BCKDK, SLC26A6, BRAF, GLYCTK, TPK1, PDK3, PIM1, FLT3, PAN3, PANK2, PIK3R1, PDPK1, PDK4, PGK1, HIPK1, CDK6, RIPK3, TBK1, KCNE3, BTK, GSK3A, SNRK, TAOK3, MAP3K13, AK9, PRKDC, UCK1, RYK, LATS2, TNK2, ROCK1, TAOK1
Column: Table1.xlsx-S10_E36-Symbol

Genes (428): PIP4K2B, EIF2AK2, F2RL1, LPAR2, ACVRL1, MERTK, SYK, TBK1, GPR85, C5AR2, KCNMB1, CALHM2, ABL1, MKNK1, FYN, CCR5, PRPS1, MCU, CAMK2G, CLIC3, PFKL, CDK5, DCK, FES, CYBB, PRKCD, ANO6, TMC8, IP6K1, GPR27, NLK, NME2, CATSPER2, OPRL1, RAF1, CXCR2, GPR35, BEST1, LRRK2, PRKCI, PINK1, MAP2K3, ERN1, PDK3, CXCR4, MVK, PIK3C2A, P2RY13, GK, ITPK1, ITK, CLK3, TRPM4, HRH2, PEAK1, TGFBR1, CHEK2, PSKH1, MAPK1, VRK1, PRKACA, PTAFR, PGK1, JAK2, HIPK2, P2RY8, PTGIR, HK3, GPR183, CCR2, LPAR6, MAPK6, CLIC4, PIK3R1, NME1, NEK1, PXK, MLKL, MAPK8, PRKAA1, MAP4K3, RNASEL, UHMK1, RIOK1, PIK3CB, DYRK1B, ACVR1B, LYN, PDK4, NME6, STK38, NEK8, MAP2K6, TLK2, PRP4K, GALK2, PFKFB2, FGR, LCK, TBCK, MAP3K6, ETNK1, KSR1, MAP4K4, ADK, ULK3, PRKCB, PLK3, TAOK2, STK3, CKB, PDPK1, ITPR1, MARK3, AK4, PRKDC, CHUK, PCK2, S1PR4, PASK, AK5, DGKA, TNIK, GPR82, GPR34, STK11, CCR7, PRKCH, PRKCA, PFKP, CAMK1, ITPR2, VRK2, MAP3K8, CMKLR1, PIEZO1, CSNK1G1, PIKFYVE, TTYH2, NADK, PDK2, PANK2, GALK1, MAP3K7, MAP3K11, MAPKAPK2, GSK3B, CHKA, CSNK2B, OXSR1, MINK1, MKNK2, HVCN1, FXYD5, NEK3, MAP3K3, PKM, BMPR2, LIMK2, STK25, MARK4, MAP3K14, AKT3, PIK3C3, GPR141, MAPK14, CSNK2A1, CCRL2, MAP2K7, KCNAB2, CSK, STK35, ORAI1, TRIB1, TNK2, FPR2, GPHRA, PAK2, GPBAR1, ADGRE3, TMEM63B, MATK, PRKCQ, CLCN6, FXYD1, PRPS2, IKBKB, PRKRA, RPS6KC1, PTK2, P2RY1, NEK9, RIOK2, KCNQ1, RPS6KB2, PAN3, P2RY2, PANX1, DGKH, KCNJ2, SRPK1, CAMK2D, VIPR1, GPR65, ZAP70, TPRA1, C5AR1, PDXK, GPR137, ACVR1, IRAK3, GRK4, TLK1, TRIB2, KCNN4, SRC, CDC42BPB, CACNA2D4, PIK3CG, CLCN7, FXYD6, TRPM7, PRKD2, RIPK2, KCNJ15, CLK2, SPHK2, CALCRL, TRPM2, HIPK3, DSTYK, TPK1, NEK6, STK39, CSF1R, SRPK2, RPS6KA3, PDK1, NMRK1, PTK2B, CSNK1E, PI4KB, GPR132, STK26, S1PR3, SLK, FLT3, CXCR3, PTGDR, PIK3CA, IPMK, MAP2K5, ADCK5, PIP5K1C, TAF1, TAB1, FZD2, FER, ABL2, CDK11A, TMEM63A, PRKAB1, CYSLTR1, PIM1, SGK3, AKT2, ADGRG1, MAPKAPK5, MAP3K1, STRADB, PRKAG1, MAPK7, MAP3K2, CASK, DYRK4, OPN3, PDIK1L, EIF2AK3, CDK13, AK6, BRSK1, GPHRB, STK17B, KCNK6, MCOLN1, CERK, PHKG1, SMG1, DYRK2, ADPGK, NUAK2, TPCN2, MAP3K12, PIP5K1A, STK40, UCK2, CDK10, RPS6KA4, TTBK2, WNK1, CAMK4, CLK4, MAPK9, ITPKC, LRRK1, CHRNB1, TGFBR2, PIM2, TYK2, BCKDK, IGF1R, RPS6KA1, JAK3, CSNK1A1, LTB4R, CAMKK2, S1PR5, GLYCTK, PIK3CD, CLCN3, DAPK1, LPAR1, MAP4K2, MAPKAPK3, DGKQ, PIP4K2C, MAPK3, MAP3K4, GPRC5C, GPR171, PRKCE, GPR160, CSNK1G2, AK9, EIF2AK1, NEK4, WHR1, MARK2, MAP4K5, ROCK2, PAK4, CCR1, DYRK1A, TMC6, CDK14, AAK1, BTK, HCK, CMPK1, FPR1, SCYL2, MAP2K4, ULK4, IKBKE, PRKACB, PIK3R4, C3AR1, AKT1, FXYD7, CAMK1D, ROCK1, CMPK2, TXK, MAPK13, FZD1, CX3CR1, ACVR2A, ADCK2, P2RX1, NME3, ADGRE2, CDK19, CATSPER1, DTYMK, EPHB6, LATS1, EIF2AK4, ATM, NME4, ADGRE1, PFKFB3, AK3, STK32C, CLK1, KCNE1, CACNA2D3, HK2, UCKL1, YES1, UCK1, PI4KA, MTOR, RPS6KB1, CSNK2A2, CSNK1D, STK10, ARAF, TRPV2, PIP5K1B, BMP2K, TESK1, CDK6, IP6K2, PHKG2, CLIC1, PTGER4, P2RX7, PKN1, DAPK3, CDK12, CHKB, PHKA2, STK16, KCNE3, RIPK3, TTYH3, KCNMA1, HK1, RPS6KA5, IRAK4, CSNK1G3, PIM3, FN3KRP, CDK17, IKBKG, LATS2, FFAR2, IDNK
Column: Table1.xlsx-S10_E37-Symbol

Genes (829): ADGRG1, TAS2R60, CLCC1, HK1, STK4, DGKA, PIK3C2A, TAS2R40, RYR1, GPR146, PIK3C3, NRBP1, RIOK2, CDK6, ITPR3, STK17B, CAMK4, LPAR2, JAK3, FLT1, ITPKC, MAP4K5, LTB4R, HCAR2, SBK1, ADGRG2, STK38L, PIP5K1B, TAS2R13, GAK, BUB1, KCNN4, ERN1, DCLK2, CHEK1, FFAR3, ADGRG5, ACVR2B, TTYH3, KCNK7, CNR1, CDK4, OXTR, S1PR5, GPR137, TGFBR1, LMTK3, ITK, ANKK1, BCKDK, AK9, EIF2AK2, TAS2R5, EDNRB, HTR6, TAS2R19, PIK3CG, GRK3, GRM2, PRKX, TXK, SUCNR1, EPHA1, F2RL1, SCN9A, CYSLTR1, GPR157, GK, WHR1, PTGFR, KSR1, ACVR1B, GALK2, ULK1, PIP4K2B, MET, FZD6, KCNT1, RIPK2, GUCY2C, ADORA2B, CLK1, PIP4K2C, EPHB6, CSNK1G2, PFKL, GCK, ADRA1D, SCYL2, IRAK4, EFNA1, KCNIP4, PKMYT1, CSNK1D, PANX1, GPR183, GPR160, GRIN3B, CYBB, STK36, MAP3K20, DYRK2, NLK, CERK, CDK17, AXL, PKM, SRPK2, VN1R1, STKLD1, OR2W3, TMC4, OR9A4, MYLK3, CDKL1, SCN8A, FES, GABRE, PASK, CCR9, CHUK, PKN3, KCNH7, GPR65, TTBK2, STK38, ROCK2, CSF1R, TSSK3, PRKCD, PANK4, NME2, CACNA1E, GPR85, NEK4, KCNMB3, FZD4, CLCN3, ADGRB1, C3AR1, SIK1, GPR37L1, PDK2, PIM3, EPHA4, PTK2B, TNK1, HRH2, PANK1, PRKD3, MAPKAPK2, EPHA7, SCNN1D, SRPK3, MLKL, PLK4, PKLR, FXYD5, AKT3, RIPK1, MAP4K4, CXCR6, LATS2, BRSK1, IP6K2, CLCN1, FGGY, ADGRE2, MAP4K1, TAS2R31, MCOLN2, CDK7, HIPK1, SIK2, PKN1, AURKC, UCKL1, CACNA2D3, NADK, CHRNB2, KCNJ14, SCNN1A, EIF2AK1, VIPR2, OR13A1, KCNMA1, TRPV1, PDXK, PRKG2, DAPK1, EPHB1, P2RY12, P2RY13, GPR20, RPS6KB1, KCNQ1, ACKR1, PRKDC, IDNK, CXCR5, TRPV3, TGFBR2, LGR6, HRH4, HCN4, ANO2, CAMK1D, RPS6KB2, KCNH8, P2RX7, CACNA1H, PTAFR, NUAK2, SCYL1, MAPK14, FGFR1, UCK1, KALRN, DAPK3, CDKL5, CMKLR2, RIPK4, GRIK1, NME4, SIK3, SLC26A1, NPSR1, STK40, EIF2AK4, KCND3, PRPS1, PAK3, FASTK, CACNB4, FPR3, OBSCN, TPRA1, S1PR1, CCR4, PLK3, TMEM63A, F2R, GPR63, TNK2, TRIO, MASTL, KCNB1, PCK1, STK25, TIE1, CAMK2G, TMC8, ACVRL1, FLT3, ACVR1, CCR7, MAP2K5, PIK3CD, DGUOK, CCRL2, WEE1, MLC1, OR2B6, STK11, ALPK3, PLLP, ADCK1, FGFR2, PKD2L1, TMC5, GPR162, RPS6KL1, PRP4K, NMRK1, CDC7, ETNK2, CCR5, TESK1, MAPK13, MAPK6, LIMK2, STK10, CLK4, ROR2, PAK4, LPAR6, SGK2, FFAR2, GRM3, LMTK2, CAMK2D, CACNA1G, PAN3, CACNG8, RIOK1, CALCRL, DDR1, SPHK1, CDK19, AK4, CELSR3, MLNR, SRPK1, RXFP2, MAP3K9, KCNE1, SSTR3, TRPC6, JAK2, SMO, HKDC1, HIPK2, ROCK1, PI4KA, ITPR2, ITPR1, GPR42, KCNIP2, MAP2K2, ADGRG3, PTGDR, TTN, LTK, TAOK1, HASPIN, GPR84, KCNJ2, PRKCI, GPRC5B, BMP2K, CDK14, GUCY2D, P2RY2, ASIC1, TAS2R3, ITPK1, AK1, CACNA2D2, PGK1, PRPS2, PTK7, SHPK, HVCN1, MAK, GPHRB, PRKACA, ADRB2, CSNK2A2, MAPK8, PDPK1, CHRM4, CAMK1G, CSNK2B, OR2A5, CLCN5, CACNB1, SRMS, TAS2R30, CSNK1E, CAMK1, ADGRF3, CHRNA10, TLK1, RPS6KA5, PIK3R4, GRK5, P2RY6, NEK2, IRAK1, TPCN2, CACNG6, ADGRD1, STK35, RPS6KA3, FXYD1, SNRK, PIM2, CXCR4, OR52K1, P2RY14, TRPV2, PCK2, MAP3K2, IKBKG, AURKB, MAP3K13, GRIK5, KISS1R, MARK3, EPHA3, CALHM2, FPR1, ULK2, FYN, CDK11B, PRKCH, DGKH, GRK2, LRRC26, STK33, VRK2, TRPV4, POMK, P2RX5, KCNK6, BRAF, ZACN, VRK3, GPRC5C, GLYCTK, AK2, TRIB1, AAK1, MAP3K5, CELSR2, HTR7, TSSK4, GSK3A, GPR135, CKM, PRKACG, CLCN4, PRAG1, ALPK1, CACNA1C, TBK1, CDC42BPB, LPAR5, CHKA, TK2, ADK, TTYH2, BMPR1A, OR56B1, GPR150, KCNQ5, PDK4, S1PR2, FLT4, CXCR3, SPEG, MAP4K3, SLK, KCNJ15, OR52K2, CDC42BPA, PIP5K1C, ILK, ERBB3, RBKS, STK17A, KCNG2, CACNA2D4, BMX, CAMKK1, SGK1, STK32C, ACKR4, EPHA5, SCN2B, MARK2, MKNK1, RIPK3, NEK1, PTGER4, FCSK, CMPK2, MTOR, HK3, CMKLR1, CALHM6, P2RX4, CSNK1G3, GPR52, SMG1, EIF2AK3, MCU, OR10A4, PIK3CA, CSK, MAPK1, FPR2, VIPR1, NEK6, CAMKK2, LIMK1, CDK1, CDK16, STK26, NTSR1, DYRK3, KCNS1, AK5, MAP3K11, CXCR1, STRADB, OPN3, PIP4K2A, CACNA1I, PRKAG1, RPS6KA1, GSK3B, OXER1, GABRA3, MKNK2, P2RY1, EPHA2, CCR2, CELSR1, GABRR2, XYLB, FER, NTRK1, PAK6, SCN4A, TPK1, SYK, CLK2, TK1, KCNH2, RYR3, CDK10, PIEZO1, C5AR1, MATK, GALK1, PIK3R1, CDK18, CHRNA2, LGR4, ULK4, CHRNE, OR2H1, TMEM63B, COQ8B, RPS6KC1, CKMT2, TMEM38A, AKT1, MAP2K4, DCK, MAP4K2, PDK1, KCNAB1, BTK, CCR1, GPR34, IGF1R, ITPKB, PRKRA, SGK3, GK5, CLIC2, RIOK3, SPHK2, TAB1, GPR107, ERBB2, RAF1, PTK2, PRKCE, KCNK13, PKN2, CLCN6, CNGA4, C5AR2, FGFR4, PDIK1L, S1PR4, RYK, LTB4R2, RPS6KA4, PIK3C2B, SCN3A, TRPC1, DGKQ, NUAK1, KCNA5, TAS2R14, GPR82, PRKAA1, ADGRE3, MELK, F2RL3, KCNK12, ZAP70, KCNA6, DYRK4, MAPKAPK3, PHKA2, DAPK2, ADGRA3, ADGRE1, MAP3K8, KCNG1, KCNH3, KIT, CYSLTR2, EEF2K, ACVR1C, PRKACB, CHRNA7, PAK1, TSSK2, CLIC5, TTK, PIM1, MAP3K6, PRKCQ, MUSK, MCOLN1, PAK2, PFKP, EPHB4, CACNB3, RNASEL, KHK, GPR171, NME1, MAPKAPK5, ATR, IKBKB, GRK6, CX3CR1, CACNA1B, PDGFRB, CKB, PLK1, MAP3K3, GPR132, KCNK5, MAPK11, PTGER2, ADRB1, TRIB2, TRPM5, LMTK1, CILK1, GPER1, UCK2, IRAK2, CACNA1A, FZD5, RYR2, P2RY11, MAST2, P2RX1, BUB1B, NAGK, GPR68, CSNK1A1, PFKFB2, WNK2, ADORA3, MAP3K15, CDK11A, GPR55, MAP2K3, TAF1, TNNI3K, PRKCB, PXK, QRFPR, CHRNB1, ABL1, STK39, TBXA2R, TAS2R43, CDK5, KCNE3, GK3, CACNB2, GPR27, PFKFB3, CDK9, AK6, ADCK2, GPHRA, AKT2, PRKCA, TBCK, FGR, CACNA1F, ADGRL1, MAP2K6, CSNK1A1L, GPR153, PEAK1, PFKFB1, ATM, PTH2R, JAK1, PANK3, P2RX6, ACKR3, CLIC3, MYLK, MAPK3, MOK, ADGRB2, P2RY8, KCND1, CHRNA5, GPR141, PRKCZ, P2RY10, YES1, CCR6, CLCNKA, BEST1, PTK6, CCR10, TRPC4, MERTK, GABBR1, CDK20, IRAK3, TRPM7, CMPK1, ACVR2A, TAOK3, PIK3CB, STK16, CDKL3, CIT, CNR2, CATSPER2, CDC42BPG, OR4K15, GPR174, MAP3K4, CATSPER1, KCNJ13, HCAR3, IPMK, CLIC4, TRPM4, PANK2, HCN2, PTGDR2, TESK2, TPCN1, CCR3, TRPM2, MAPK9, GPR75, LYN, TP53RK, COQ8A, ULK3, OPRL1, GPR17, LCK, HCRTR1, ETNK1, AK3, STRADA, HCK, MAP3K7, MAP3K12, HK2, NMUR1, ABL2, VRK1, KCNC3, MAP2K7, TAS2R4, ADORA2A, BEST3, OR51E2, UTS2R, AGTR2, CCR8, GPR152, OXSR1, NME3, MAP3K14, XCR1, CHKB, KCNA2, MCOLN3, MC1R, PSKH1, CLIC1, TRPM6, OPRM1, CASK, NEK8, WNK1, SRC, TRPM1, FN3KRP, FZD7, CLK3, CDK13, TMC6, FZD3, MAST4, GPR18, ADORA1, STK3, SSTR2, AURKA, NEK5, ADPGK, CXCR2, PKD2, BLK, FXYD7, SLC26A6, PDK3, NPR2, GRIN2B, GIPR, SCN1B, KCNMB1, LRRK2, ADGRE5, PIKFYVE, GPR25, GPR78, CNGB1, GUK1, PINK1, PRKD2, GPBAR1, HIPK3, TNIK, KCNA3
Column: Table1.xlsx-S11-Table_S11_The_multi-omics_evidence_summary_for_druggable_GIKs_in_sepsis

Genes (25): MCHR1, PTGIR, MAP3K1, BLK, ZAP70, PIK3C2A, DSTYK, PTK2B, MCOLN1, NME4, KCNJ15, IGF1R, P2RY14, CX3CR1, CXCR2, EPHB1, KISS1R, LATS2, ERBB3, CALCRL, LGR6, MAP2K5, FPR1, NRBP2, C3AR1
Column: Table1.xlsx-S16-Table_S16_Single-cell_RNA_sequencing_analysis_of_Tier_1_targets_corresponding_to_Figure_6B; Table1.xlsx-S16-Unnamed_4; Table1.xlsx-S16-Unnamed_8

Paper: PMC12318984 (part 6 of 6)
